Paper: PMC10882887
Gene lists read by software from the paper's tables and supplementary files (Rummagene). Names were converted to human gene symbols, whatever the organism studied; row order is not kept.

Column: 13065_2024_Article_1143.nxml-Table_3-Peptides_labels
Genes (8): ACKR2, C5, C7, C9, CDKN2A, DIO2, UBA7, USE1
